Gene lists read by software from the paper's tables and supplementary files (Rummagene). Names were converted to human gene symbols, whatever the organism studied; row order is not kept.

Genes (182): ABCB9, ABCC8, ADAM30, ADCY5, ANK1, AP3S2, ARAP1, ARF5, ARL15, ARL6IP4, ASB3, ATG16L2, ATP13A1, ATP8B2, ATXN7, BACC1, BCAR1, BCL6B, BTBD9, C12orf43, C3orf49, C6orf15, CAMK2B, CARD9, CCDC85A, CCDC9B, CCHCR1, CCND2, CCNE2, CDC123, CDK2AP1, CDKAL1, CDSN, CEBPG, CFDP1, CILP2, COBLL1, CTBP1, CTRB1, CTRB2, CYP26A1, CYP26C1, DGKB, DNLZ, EML2, ENTR1, EXOC6, FAF1, FAH, FBXW7, FCHSD2, FITM2, FNDC4, FSCN3, FTO, GATAD2A, GCC1, GCK, GCKR, GDAP1L1, GIN1, GIPR, GLIS3, GMIP, GPSM1, GRK5, HAPLN4, HHEX, HKDC1, HLA-C, HMG20A, HMGA2, HNF1A, HNF1B, HNF4A, IDE, IFT172, IGF2BP2, INPP5E, INTS8, ITGB6, JAZF1, KCNJ11, KCNK16, KCNK17, KCNQ1, KIF11, KIF6, KLF14, KLHL42, KMT5A, KRTAP5-6, KRTCAP3, LAMA1, LEP, LPAR2, MACIR, MAEA, MAU2, MPHOSPH9, MTNR1B, MTRFR, NCAN, NCR3LG1, NDUFA13, NDUFAF6, NKX6-3, NOTCH1, NOTCH2, NRBP1, NUCB2, OASL, OGFOD2, PAM, PAX4, PBX4, PEAK1, PEPD, PHGR1, PIK3C2A, PITPNM2, PLCB2, PMPCA, POU5F1, PPARG, PPIP5K2, PPM1G, PPP2R2C, PRC1, PROX1, PSMD6, PSORS1C1, PSORS1C2, PTPRD, R3HDML, RASGRP1, RBMS1, RCCD1, RILPL2, SBNO1, SEC16A, SGCG, SGSM2, SINHCAF, SLC16A11, SLC16A13, SLC30A8, SMG6, SNAPC4, SNX17, SRR, SSR1, ST6GAL1, STARD10, SUGP1, SUPV3L1, SYN2, TCF19, TCF7L2, TH, THADA, THOC7, TIMP4, TLE1, TM6SF2, TP53INP1, TSPAN8, TSR1, TSSK6, UBE2E2, UVSSA, VPS26A, VPS33B, WFS1, YJEFN3, YKT6, ZFAND3, ZFAND6, ZFP36L2, ZMIZ1, ZNF101, ZNF513
Column: ncomms10531-s4.xlsx-Sheet2-Supplementary_Data_3_cis-eQTL_analyses; ncomms10531-s3.xlsx-Sheet3-Supplementary_Data_2_mouse_knockout_phenotype
Caption: Supplementary Data 3cis-eQTL analyses

Genes (177): ABCB9, ABCC8, ADAM30, ADCY5, ANK1, AP3S2, ARAP1, ARF5, ARL15, ARL6IP4, ASB3, ATG16L2, ATP13A1, ATP8B2, ATXN7, BACC1, BCAR1, BCL6B, BTBD9, C12orf43, C3orf49, C6orf15, CAMK2B, CARD9, CCDC85A, CCDC9B, CCHCR1, CCND2, CCNE2, CDC123, CDK2AP1, CDKAL1, CDSN, CEBPG, CFDP1, CILP2, COBLL1, CTBP1, CTRB1, CTRB2, CYP26A1, CYP26C1, DGKB, DNLZ, EML2, ENTR1, EXOC6, FAF1, FBXW7, FCHSD2, FITM2, FNDC4, FSCN3, FTO, GATAD2A, GCC1, GCK, GCKR, GDAP1L1, GIN1, GIPR, GLIS3, GMIP, GPSM1, GRK5, HAPLN4, HHEX, HKDC1, HLA-C, HMG20A, HMGA2, HNF1A, HNF1B, HNF4A, IDE, IFT172, IGF2BP2, INPP5E, INTS8, ITGB6, JAZF1, KCNJ11, KCNK16, KCNK17, KCNQ1, KIF11, KIF6, KLF14, KLHL42, KMT5A, KRTCAP3, LAMA1, LEP, LPAR2, MACIR, MAEA, MAU2, MPHOSPH9, MTNR1B, MTRFR, NCAN, NCR3LG1, NDUFA13, NDUFAF6, NKX6-3, NOTCH1, NRBP1, NUCB2, OASL, OGFOD2, PAM, PAX4, PBX4, PEAK1, PEPD, PHGR1, PIK3C2A, PITPNM2, PLCB2, PMPCA, POU5F1, PPARG, PPIP5K2, PPM1G, PPP2R2C, PRC1, PROX1, PSMD6, PSORS1C1, PSORS1C2, PTPRD, R3HDML, RASGRP1, RBMS1, RCCD1, RILPL2, SBNO1, SEC16A, SGCG, SGSM2, SINHCAF, SLC16A11, SLC16A13, SLC30A8, SMG6, SNAPC4, SNX17, SRR, SSR1, ST6GAL1, STARD10, SUPV3L1, SYN2, TCF19, TCF7L2, TH, THOC7, TIMP4, TLE1, TM6SF2, TP53INP1, TSPAN8, TSR1, TSSK6, UBE2E2, UVSSA, VPS26A, VPS33B, WFS1, YJEFN3, YKT6, ZFAND3, ZFAND6, ZFP36L2, ZMIZ1, ZNF101, ZNF513
Column: ncomms10531-s5.xlsx-Sheet4-Unnamed_2
Caption: Supplementary Data 4Biological scores of the genes in the T2D risk loci

Genes (66): ADAMTS9, ADCY5, ANK1, ANKRD55, AP3S2, ARL15, BCAR1, BCL11A, CCND2, CDKAL1, CLIP2, DGKB, DUSP8, FAF1, GCK, GCKR, GIPR, GLIS3, GPSM1, GRB14, GRK5, HMG20A, HMGA2, HNF4A, IGFBP2, IRS1, JAZF1, KCNJ11, KCNK16, KLF14, KLHL42, LPP, MAEA, MC4R, MPHOSPH9, MTNR1B, NOTCH2, PAM, PEPD, PPARG, PRC1, PROX1, PSMD6, PTPRD, RASGRP1, RBMS1, RND3, SGCG, SLC16A13, SLC30A8, SPRY2, SRR, ST6GAL1, TCF7L2, THADA, TLE1, TLE4, TMEM154, TP53INP1, UBE2E2, VPS26A, WFS1, ZBED3, ZFAND3, ZFAND6, ZMIZ1
Column: ncomms10531-s2.xlsx-Sheet12-Unnamed_1
Caption: Supplementary Data 1Summary of GWAS meta-analysis (Stage-1: set-1 + set-2) for 83 established T2D susceptibility loci

Paper: PMC4738362
